Paper: PMC3780533
Source: Rummagene, which extracts columns of genes from supplementary tables. Genes are given as human symbols even where the study used another organism, and not in the table's order.

Column: jcmm0017-1006-SD1.pdf-0-Gene_name
Caption: used for all the assays. The transfection efficiency was determined using an oligo FITC (**Figure S1**)
Genes (7): MAP3K1, BRAF, PITPNA, PDPK1, DUSP5, SP1, MMP10
